Paper: PMC9886283 (part 176 of 238)
Gene lists read by software from the paper's tables and supplementary files (Rummagene). Names were converted to human gene symbols, whatever the organism studied; row order is not kept.

Column: Table1.XLSX-target_module_dn_symbol-Unnamed_133
Caption: Click here for additional data file
Genes (2467): A2M A4GALT AAMDC AARS1 AASDHPPT AATF ABCA3 ABCC1 ABCC3 ABCD2 ABCF3 ABHD10 ABHD17A ABI1 ABL1 ABRAXAS2 ABT1 ACACA ACADM ACD ACKR3 ACKR4 ACLY ACO2 ACOT9 ACOX1 ACP6 ACSL3 ACSL4 ACSS3 ACTB ACTL6B ACTR1A ACVRL1 ADA2 ADAM11 ADAM30 ADAMDEC1 ADAMTS1 ADAP2 ADAR ADCY1 ADCY3 ADCY7 ADD3 ADGRB2 ADGRL1 ADGRL4 ADH1C ADH5 ADI1 ADISSP ADM ADNP ADSL AEN AGAP1 AGBL2 AGBL5 AGL AGRN AHCY AHCYL1 AHI1 AIDA AIF1 AIMP2 AJAP1 AK2 AK5 AKAP13 AKAP17A AKAP7 AKAP9 AKR1A1 AKR1B1 AKR1B10 AKR7A2 ALAS1 ALDH18A1 ALDH2 ALDH3B1 ALG3 ALG5 ALOX5 ALOX5AP ALS2CL AMD1 AMIGO2 AMOTL2 AMT ANAPC1 ANGEL1 ANGEL2 ANKLE2 ANKMY1 ANKRD12 ANO2 ANPEP ANTXR1 ANXA3 ANXA4 ANXA6 ANXA7 ANXA9 AP1G2 AP2S1 AP4E1 APH1A APOM APOO APP APPL1 APRT APTX AQP7 ARCN1 ARF1 ARFIP1 ARFIP2 ARGLU1 ARHGAP1 ARHGAP11A ARHGAP15 ARHGAP17 ARHGAP19 ARHGAP25 ARHGAP33 ARHGAP4 ARHGAP6 ARHGDIA ARHGEF11 ARHGEF17 ARHGEF28 ARHGEF7 ARID3B ARID5B ARL1 ARL15 ARL3 ARL6IP4 ARMC1 ARMCX1 ARMCX6 ARPC1B ARPC4 ARPC5L ARPP19 ARRB2 ARSA ASB8 ASCC3 ASF1B ASL ASNSD1 ASPA ASPM ASS1 ATAD3A ATF1 ATG14 ATG9A ATMIN ATOX1 ATP10B ATP11B ATP1B1 ATP2A2 ATP2B3 ATP2C1 ATP5F1A ATP5F1B ATP5F1D ATP5F1E ATP5IF1 ATP5MC1 ATP5MC2 ATP5MC3 ATP5ME ATP5MF ATP5PF ATP6V1C1 ATR ATRX ATXN10 AUP1 AURKA AURKAIP1 AURKB AVEN AVPR1A AZGP1 B3GALT4 B4GALT6 BACH2 BAG4 BARD1 BATF3 BBS9 BCAM BCAN BCAS3 BCKDHB BCKDK BCL10 BCL11B BCL2L11 BEAN1 BEND5 BET1 BEX4 BFSP1 BHLHE40 BIN1 BIRC5 BLK BLM BLNK BLVRA BLVRB BLZF1 BMAL2 BMX BNIP3L BORA BPGM BPHL BPNT2 BRCA1 BRCC3 BRD3 BRD3OS BRD7 BRD8 BRINP1 BRINP2 BRINP3 BRIX1 BRMS1 BRPF1 BRWD1 BST1 BST2 BTG1 BUB1 BUB3 BUD23 BZW1 BZW2 C10orf95 C14orf132 C14orf93 C19orf53 C1QA C1QTNF1 C1R C1RL C1orf21 C1orf54 C2CD3 C3 C5orf15 CA12 CA5B CAB39 CABP1 CACFD1 CACNA2D1 CACNB2 CACNB3 CADM3 CADPS2 CALCOCO1 CALU CAMK1G CAND2 CAPN11 CAPN15 CAPN3 CAPN5 CAPNS1 CAPZA2 CARF CASC3 CASS4 CAST CAT CBFA2T3 CBR4 CBX3 CBX4 CBX5 CBX8 CCDC15 CCDC177 CCDC57 CCDC59 CCDC6 CCL11 CCN4 CCNA2 CCNB2 CCND1 CCNE2 CCNG1 CCNI CCNT2 CCR5 CCRL2 CCT2 CCT3 CCT5 CCT6B CD151 CD1D CD28 CD300C CD320 CD44 CD55 CD58 CD82 CDA CDADC1 CDC123 CDC20 CDC23 CDC25B CDC42 CDC45 CDC6 CDC7 CDCA4 CDCA8 CDCP1 CDH15 CDH2 CDH20 CDH8 CDIP1 CDK17 CDK2 CDK20 CDK2AP2 CDK4 CDKN1B CDKN2B CDKN2D CDKN3 CDR2 CDT1 CDV3 CEBPA CEBPB CEBPZ CELF1 CENPB CENPE CENPF CENPI CENPM CENPU CEP162 CEP55 CEP76 CEPT1 CERT1 CETP CFAP46 CHCHD2 CHCHD7 CHD5 CHGB CHI3L1 CHIC2 CHKB CHM CHMP1B CHMP2A CHMP4A CHMP7 CHP2 CHRNA10 CHST15 CHST2 CHST8 CHSY1 CHUK CIAO3 CIRBP CIZ1 CKAP2 CKAP4 CKAP5 CKMT2 CKS2 CLASRP CLCF1 CLCN7 CLDN18 CLDN3 CLDN5 CLDN7 CLDND1 CLEC5A CLN6 CLSTN1 CLTA CLTB CLTC CLTCL1 CLU CMA1 CMKLR1 CMTR1 CNDP2 CNIH1 CNKSR1 CNNM2 CNNM4 CNOT7 CNP CNTN2 COA1 COASY COBLL1 COG4 COG7 COIL COL17A1 COL4A4 COL5A3 COL7A1 COL8A2 COL9A3 COLGALT1 COLQ COMMD10 COMMD4 COMMD8 COPE COPZ1 COQ2 COQ3 COQ4 COQ8A CORIN CORT COTL1 COX17 COX6A1 COX6B1 COX7A2L COX8A COXFA4 COXFA4L2 CPE CPEB3 CPNE3 CPQ CPSF6 CPSF7 CPTP CRABP2 CRCP CREB1 CRHR1 CRK CRKL CRTAP CRTC3 CRYAB CRYBG2 CRYM CRYZ CS CSDC2 CSE1L CSF1 CSF2RA CSF3 CSNK2A1 CSNK2A2 CSPG4 CSTF2 CTCF CTDSP1 CTDSPL CTIF CTNNBIP1 CTPS1 CTR9 CTRL CTSF CTSH CTSL CTSS CUEDC1 CUL2 CUL4B CUL7 CUTC CX3CR1 CXCL1 CXCL10 CXCL8 CXCL9 CXCR2 CXCR6 CXXC4 CYB561D2 CYB5R1 CYFIP2 CYP11A1 CYP20A1 CYP2C9 CYP2D6 CYP4F11 CYP51A1 CYREN CYTH1 DAG1 DAGLA DAPK2 DAPP1 DARS1 DBF4 DCAF1 DCAF15 DCAF17 DCHS1 DCK DCPS DCTN1 DDAH1 DDAH2 DDB2 DDHD2 DDN DDR1 DDX1 DDX10 DDX18 DDX25 DDX31 DDX39A DDX41 DDX46 DDX5 DEDD DEK DENND1B DENND5A DENND6B DENR DERA DEXI DFFB DGLUCY DHDDS DHFR DHODH DHRS1 DHRS7 DIDO1 DIO2 DIO3 DIPK1A DLAT DLC1 DLG2 DLGAP5 DLL3 DLX5 DMAC2L DMPK DNAAF2 DNAJA3 DNAJB14 DNAJB2 DNAJC22 DNAJC7 DNAJC8 DNAJC9 DNPEP DOK3 DONSON DPAGT1 DPEP2 DPF3 DPM1 DPYSL2 DPYSL3 DR1 DRG1 DRG2 DRICH1 DSG1 DTL DTX3 DTYMK DUOX1 DUS2 DUS4L DUSP1 DUSP11 DUSP6 DUT DVL2 DYNC1H1 DYNC2I1 DZIP1 E2F1 E2F4 E2F6 EAPP EBP ECHS1 ECI2 EDC3 EDC4 EDF1 EDIL3 EDN1 EED EEF1A1 EEIG1 EFCAB11 EFCAB14 EFNA1 EFNB1 EFR3B EFS EGFL6 EGLN1 EGLN3 EHBP1L1 EHD2 EHMT1 EIF1 EIF2AK2 EIF2B3 EIF2S2 EIF3D EIF3E EIF3M EIF4A3 EIF4B EIF4EBP1 EIF4G1 EIF4G3 EIF5 EIF6 ELAVL2 ELF2 ELN ELOB ELOC ELOVL1 ELOVL5 ELOVL6 EMC1 EMC3 EMC6 EMD EMP2 EMP3 ENC1 ENDOU ENO1 ENOPH1 ENOSF1 ENPP1 ENSA ENTPD1 ENTPD4 ENTREP1 EP400 EPB41L2 EPHB6 EPHX1 EPHX2 EPOR EPRS1 ERAL1 ERCC2 ERCC6L ERGIC2 ERGIC3 ERH ERN1 ERO1A ESPL1 ESR2 ETFA ETFB ETS2 ETV7 EXO1 EXOSC2 EXOSC5 EXOSC7 EXOSC8 EXT1 EXTL2 EXTL3 EZH1 EZH2 FAAP100 FABP4 FABP5 FADS1 FAF1 FAHD2A FAM110B FAM117A FAM124B FAM193B FAM20B FAM3A FAM3C FANCA FARSA FASN FASTKD4 FBXL14 FBXL15 FBXL18 FBXO42 FBXO5 FBXO7 FBXW11 FCGR2B FCRL2 FDFT1 FDPS FEN1 FERMT2 FEZF2 FGD1 FGD2 FGF13 FGF14 FGF2 FGL2 FHIT FHL2 FIBP FIG4 FILIP1L FIS1 FKBP10 FKBP11 FKBP3 FKBP9 FKBPL FLG FLNA FLNB FLOT1 FLRT1 FLT4 FN3KRP FNBP1 FNDC3A FNTA FOSL2 FOXJ3 FOXK2 FOXM1 FOXN1 FOXN3 FOXO3 FPR2 FPR3 FRAT1 FRMPD4 FSCN1 FSTL1 FSTL3 FTL FUBP3 FUT1 FZD7 G3BP1 G3BP2 G6PD GABBR1 GABBR2 GABRB3 GABRD GABRG2 GABRG3 GADD45A GALE GALK1 GATD3 GBF1 GCH1 GCLM GDAP1 GDF10 GDF15 GDI1 GEMIN4 GET1 GFPT1 GFUS GGA3 GGNBP2 GGT5 GID8 GIPC2 GJA1 GJA4 GJC2 GLB1 GLI3 GLO1 GLRB GLRX3 GLT8D1 GLUD1 GLYR1 GM2A GMFB GMPPA GMPR GNA11 GNA15 GNAI2 GNAI3 GNAO1 GNAS GNAZ GNB1L GNB5 GNE GNG5 GNPAT GNPDA1 GNRH1 GOLGA1 GOLGA3 GOLM1 GOLT1B GON4L GORASP2 GPATCH1 GPATCH2L GPATCH3 GPC1 GPLD1 GPN2 GPN3 GPR132 GPR135 GPR162 GPR176 GPR22 GPR37L1 GPRASP1 GRAP GRB2 GRB7 GRHL2 GRIK4 GRK5 GRN GRPEL1 GRSF1 GRTP1 GRWD1 GSK3A GSK3B GSS GSTA1 GSTK1 GSTO1 GTF2A2 GTF2H5 GTF3A GTSE1 GUK1 GUSB GYS1 GYS2 GZMH H2AC18 H2AC6 H2AZ1 H2BC11 H2BC12 H2BC21 H2BC5 H2BC9 H3-3B H6PD HABP4 HACL2 HADH HADHA HAPLN1 HAPLN2 HARS1 HAT1 HAUS3 HAUS6 HAX1 HBEGF HCK HCN2 HDAC1 HDAC2 HDAC7 HDAC9 HDGF HDGFL3 HDHD3 HDHD5 HEATR1 HECA HELLS HELZ HES2 HEXA HHAT HHEX HIBCH HIC1 HIF1A HIF1AN HIGD1A HIGD1B HIP1R HIRIP3 HJURP HK2 HLA-B HLA-C HLA-DOB HLTF HMGB2 HMGCR HMGCS1 HMGN2 HMGN4 HMOX1 HNRNPC HNRNPDL HNRNPF HNRNPH1 HNRNPM HNRNPU HNRNPUL1 HOMER3 HOOK2 HOPX HOXA3 HOXB7 HOXC10 HOXC11 HOXC13 HOXC4 HOXD3 HPRT1 HPS1 HPSE2 HR HRH3 HROB HSD11B2 HSD17B11 HSD17B12 HSD17B3 HSPA8 HSPB1 HSPB3 HSPB6 HTR1E HTR2A HTRA2 HYAL1 HYAL4 IARS1 IDH2 IDI1 IDS IDUA IER3 IFI35 IFIT5 IFNAR1 IFRD2 IFT22 IFT38 IGF1 IGF2R IGFBP2 IGFBP4 IGFBP7 IL10RB IL11 IL18R1 IL18RAP IL32 IL33R IL36R IL6R IL6ST IL7 ILF3 IMP4 IMPA2 IMPDH1 IMPDH2 INF2 INPP4A INSR IPO7 IQCE IQGAP2 IQSEC3 IRAK1 IRAK3 IRS1 IRS2 IRX4 ISG20L2 ISOC2 ISYNA1 ITGAE ITGB1 ITGB1BP1 ITGB1BP2 ITGB5 ITM2B ITPA ITPKC ITPR2 IZUMO4 JADE1 JPT1 JUP KALRN KANK1 KANK2 KARS1 KAT5 KAT7 KBTBD2 KCNAB2 KCNAB3 KCNB1 KCNC1 KCNG1 KCNH6 KCNIP1 KCNIP2 KCNJ2 KCNJ6 KCNJ8 KCNJ9 KCNK3 KCNK5 KDELR2 KDM2A KDM5C KDM8 KERA KHDRBS1 KHDRBS2 KHNYN KIAA0586 KIDINS220 KIF14 KIF15 KIF17 KIF20A KIF2A KIF2C KIF4A KIF5B KITLG KL KLF3 KLF8 KLHDC2 KLHDC3 KLHL12 KLHL24 KLHL3 KLK1 KLK11 KLK7 KLRF1 KNL1 KNOP1 KPNA1 KPNB1 KREMEN2 KRI1 KRT10 KRT32 KRT37 KRT75 KRT9 KTN1 LAMP1 LAMTOR3 LANCL1 LAP3 LAPTM4B LAT2 LATS1 LBR LCMT1 LDHB LDOC1 LEF1 LEP LEPR LEPROTL1 LETM1 LGALS3 LHPP LIG1 LIG3 LILRB2 LILRB4 LILRB5 LIMCH1 LITAF LLGL1 LMO2 LMOD1 LPAR2 LPCAT4 LRBA LRP10 LRP12 LRP1B LRPAP1 LRRC41 LRRC59 LSM1 LSM3 LSM4 LSM5 LSM6 LSM8 LSP1 LTB LTB4R LTBP2 LTBP3 LUC7L3 LY6E LY6G6C LYPLA1 LZTR1 M6PR MACF1 MACROD1 MAD2L1 MAGI2 MAK MAK16 MALL MAN2B1 MAN2B2 MANBA MAOA MAP1A MAP3K11 MAP3K13 MAP3K4 MAP3K5 MAP3K6 MAP3K9 MAPK13 MAPK14 MAPK1IP1L MAPK6 MAPK7 MAPK8IP2 MAPKAP1 MAPRE3 MARCKSL1 MAST2 MATK MAX MAZ MBD2 MBNL1 MBOAT2 MBP MC4R MCF2 MCM10 MCM3 MCM4 MCM5 MCM7 MCM9 MCTS1 MCUR1 MDH2 MDN1 ME1 MED1 MED12 MED14 MED17 MED25 MED27 MED4 MEGF9 MEIS1 MELK MEN1 MEOX2 MEST MET MGAT4C MGRN1 MGST2 MIA3 MICALL1 MID1IP1 MID2 MIF MIIP MILR1 MINDY1 MIS18A MKLN1 MKRN1 MKRN2 MLLT3 MMP19 MMP2 MMP24 MMP27 MMP28 MMP9 MN1 MNMIP1 MON1B MON2 MORF4L2 MOSPD2 MPC1 MPC2 MPHOSPH9 MPST MRM1 MRM3 MROH7 MRPL12 MRPL17 MRPL19 MRPL20 MRPL23 MRPL24 MRPL28 MRPL3 MRPL33 MRPL42 MRPL57 MRPL58 MRPS11 MRPS15 MRPS16 MRPS18B MRPS2 MRPS22 MRPS28 MRPS33 MRPS7 MS4A2 MSL2 MSMO1 MSR1 MTA1 MTCH2 MTERF3 MTG1 MTHFD2 MTHFSD MTIF2 MTMR3 MTNAP1 MTO1 MTOR MTRF1 MTUS2 MUC1 MUTYH MXD1 MXI1 MXRA7 MYBPH MYC MYCBP MYDGF MYL12A MYL4 MYL6B MYO10 MYO15B MYO6 MYO7A MYOZ3 MYRF MZT2A N4BP2L1 NAA50 NAAA NAB2 NABP2 NACA NACC2 NAP1L1 NAP1L2 NAP1L4 NAPG NARS2 NBPF10 NCAN NCAPG NCAPH NCAPH2 NCDN NCK2 NCKAP1L NCOA3 NCOR1 NCOR2 NDC1 NDOR1 NDUFA3 NDUFA5 NDUFA8 NDUFA9 NDUFAB1 NDUFAF4 NDUFB1 NDUFB2 NDUFB5 NDUFB6 NDUFS1 NEB NECAP2 NECTIN1 NEIL3 NEK1 NEK7 NELFA NELFB NENF NET1 NEU3 NEURL1 NEUROD2 NFASC NFATC2IP NFE2L2 NFX1 NFYB NIF3L1 NIPAL3 NIPBL NIPSNAP1 NIPSNAP3B NISCH NIT2 NKAIN1 NLE1 NLGN1 NLRX1 NMD3 NME4 NME6 NNMT NNT NOAZFP NOC3L NOD2 NOL12 NOL4 NOL9 NOP14 NOP56 NOSIP NOTCH1 NOTCH3 NPDC1 NPEPL1 NPIPA1 NPTX2 NPY1R NQO1 NR0B2 NR2F2 NR2F6 NRBF2 NRDC NRDE2 NRIP1 NRP1 NSMCE4A NT5DC2 NTHL1 NUCB1 NUCB2 NUCKS1 NUDCD3 NUDT1 NUDT11 NUDT18 NUDT9 NUP133 NUP160 NUP205 NUP210 NUP42 NUP62 NUP62CL NUP85 NUP88 NUP93 NUSAP1 NXPH3 NXT1 OAT ODF2 OGG1 OIP5 OLA1 OLFML2A OPN3 ORAI3 ORC2 ORC5 ORMDL2 OSBP2 OSER1 OTUB2 OTUD3 OXA1L OXLD1 OXSR1 P2RY1 P3H3 P4HA1 P4HA2 PA2G4 PABPC1 PACS1 PACS2 PAFAH1B1 PAFAH1B3 PAK4 PALM PALS1 PANX1 PAPOLA PAPOLG PARP1 PARP16 PARP2 PARP3 PARP6 PARVB PASK PAXBP1 PBK PC PCBD1 PCBP1 PCCB PCDH12 PCDHB11 PCGF3 PCLAF PCM1 PCNA PCNT PCSK1 PCYOX1L PCYT1A PDAP1 PDCD1LG2 PDE10A PDE5A PDE7B PDGFRL PDIA6 PDLIM2 PDLIM3 PDLIM7 PDPN PDS5A PDSS1 PDYN PDZD7 PEA15 PEBP1 PEMT PER3 PEX1 PEX3 PFKFB3 PFKL PFKP PFN1 PFN2 PGM5 PGRMC1 PHB1 PHB2 PHF24 PHF7 PHKA2 PHLPP2 PHYHIP PI4K2A PICK1 PIEZO2 PIGF PIGL PIGZ PIK3C2B PIK3C2G PIK3R4 PIK3R5 PIM1 PIM2 PIN1 PIP4K2A PIP4K2B PIPOX PITPNC1 PITPNM1 PITRM1 PJA2 PKM PKN2 PKP1 PLA1A PLA2G12A PLA2G4A PLA2G7 PLA2R1 PLCB1 PLCB4 PLCD1 PLCG2 PLCH2 PLEKHA4 PLEKHG3 PLEKHG6 PLEKHM1 PLGRKT PLK1 PLPBP PLPP3 PLS1 PLTP PLVAP PMM1 PMPCA PNMA8A PNP PNRC1 POF1B POFUT1 POLA2 POLD2 POLDIP3 POLE POLE2 POLI POLR1C POLR2A POLR2B POLR2H POLR2I POLR2L POLR3C POLR3K POMGNT1 POMP POP1 POP4 POP5 POPDC3 POT1 POU2F2 PPA2 PPARA PPARGC1A PPIA PPIB PPIC PPIE PPIH PPIL2 PPIP5K2 PPM1B PPP1CC PPP1R14B PPP1R15A PPP1R8 PPP2CA PPP2R1A PPP2R3A PPP2R3B PPP2R3C PPP2R5D PPP2R5E PPP3CA PPP3CB PPP6R3 PRAF2 PRDM2 PRDX1 PRDX4 PREB PRELID3B PRELP PREP PRIM1 PRKAB1 PRKACA PRKAG2 PRKAR1A PRKAR2A PRKCD PRKCH PRKN PRMT1 PROM1 PRORP PROS1 PRPF19 PRPF3 PRPF39 PRPF4 PRR13 PRR36 PRR5L PRSS16 PRSS23 PRUNE2 PSAP PSD4 PSEN2 PSIP1 PSMA1 PSMA3 PSMA4 PSMA5 PSMB3 PSMB4 PSMB6 PSMB9 PSMC6 PSMD13 PSMD14 PSMD3 PSMD4 PSMD7 PSME1 PSME3IP1 PSMG2 PSPH PTAFR PTBP1 PTCD3 PTER PTGES3 PTK2 PTK2B PTK7 PTPN12 PTPN14 PTPN2 PTPN21 PTPRB PTPRK PTPRN PTPRU PTRH2 PTTG1 PUF60 PUS1 PWP1 PXMP4 PYCR1 PYGL PYGM QDPR QKI QSOX1 QTGAL RAB11A RAB17 RAB23 RAB2A RAB35 RAB5IF RABGAP1 RACGAP1 RAD17 RAD21 RAD51 RAD51AP1 RAD51B RAD54L2 RAE1 RAI14 RALB RAN RANBP3 RANBP6 RAP1A RAP1GAP RAP1GDS1 RAPGEF3 RAPGEF5 RAPGEFL1 RASA1 RASA2 RASA4 RASGRP3 RASIP1 RASSF8 RBBP4 RBM14 RBM15 RBM26 RBM42 RBM47 RBMX RCAN3 RCBTB2 RCC1L RCN2 RDH5 REEP4 REEP5 RENBP RERE RERGL REXO4 RFC2 RFC3 RFNG RFX3 RFX5 RFXAP RGS11 RHBDF1 RHBDL1 RHCE RHOC RHOT2 RIBC2 RIC3 RIF1 RIGI RIMS1 RIMS2 RIPK1 RIPOR1 RITA1 RMDN1 RMDN3 RMI1 RMND1 RNASEH2A RNASET2 RND3 RNF10 RNF125 RNF130 RNF138 RNF167 RNF170 RNF216 RNF38 RNF41 RNFT2 RNH1 RNPS1 ROBO3 ROR2 RPA2 RPA3 RPAP1 RPAP2 RPIA RPL12 RPL14 RPL17 RPL18 RPL19 RPL23A RPL27 RPL27A RPL28 RPL29 RPL3 RPL31 RPL32 RPL35 RPL35A RPL36AL RPL37A RPL41 RPL6 RPL8 RPLP0 RPN1 RPP14 RPP30 RPRM RPS13 RPS14 RPS15A RPS19 RPS2 RPS21 RPS23 RPS27 RPS27A RPS27L RPS29 RPS3A RPS4Y1 RPS6KA6 RPS7 RPS8 RPSA RRAD RRAGA RRAGB RRBP1 RRM1 RRP1B RSBN1 RTF2 RTL8C RTN2 RTN4 RTP4 RTRAF RUFY3 RUNX1T1 RUVBL1 RUVBL2 RWDD2A RXRG RYR3 S100A12 S100A13 S100A8 SAC3D1 SAR1A SAV1 SAYSD1 SC5D SCAMP3 SCAMP5 SCAND1 SCARB1 SCARB2 SCARF1 SCCPDH SCG5 SCGB1D2 SCML2 SCN1A SCN4A SCN8A SCNN1D SCO2 SCPEP1 SDC2 SDF2 SDHC SEC13 SEC14L1 SEC23A SEC23IP SEC24A SEC61G SELENOW SEMA3G SEMA5A SENP3 SENP7 SERBP1 SERPINA7 SERPINB8 SERPINE2 SET SETBP1 SETD2 SETD5 SETDB1 SF3A1 SF3A3 SF3B2 SF3B4 SFN SFPQ SFRP4 SFRP5 SFT2D2 SFXN1 SGCB SGCG SH2B1 SH2D2A SH3BGRL SH3PXD2A SH3TC2 SH3YL1 SHANK2 SHARPIN SHB SHLD2 SHMT1 SHOC2 SIGLEC9 SIPA1L1 SIRT4 SKP2 SLC11A2 SLC12A2 SLC15A2 SLC15A3 SLC16A4 SLC16A6 SLC19A2 SLC22A3 SLC24A2 SLC25A12 SLC25A15 SLC25A22 SLC25A38 SLC25A4 SLC25A6 SLC28A3 SLC2A11 SLC2A6 SLC2A8 SLC31A1 SLC35A2 SLC35B1 SLC35F6 SLC35H1 SLC37A1 SLC37A4 SLC38A1 SLC38A7 SLC39A14 SLC3A2 SLC46A3 SLC4A1AP SLC4A7 SLC52A2 SLC67A1 SLC6A11 SLC6A13 SLC75A1 SLC8A2 SLIRP SLIT1 SLIT3 SMAD2 SMAD4 SMARCA1 SMARCA2 SMARCA4 SMARCA5 SMARCB1 SMARCC1 SMARCD1 SMARCE1 SMC3 SMC4 SMC6 SMCHD1 SMG9 SMNDC1 SMPD1 SMPD3 SMS SMU1 SNAI2 SNAP29 SNAPC1 SNCG SNRNP25 SNRNP40 SNRPB SNRPB2 SNRPD1 SNRPD2 SNRPD3 SNRPE SNRPF SNRPG SNRPN SNTB2 SNX16 SNX3 SNX6 SNX7 SOCS1 SOCS5 SOD1 SOD3 SORBS1 SORCS3 SORD SOX13 SOX5 SP140L SP4 SPAG6 SPARCL1 SPATA20 SPATA6 SPC25 SPCS3 SPDL1 SPEG SPIDR SPON2 SPOP SPRED2 SPSB1 SPTBN4 SPTBN5 SPTLC2 SPX SRBD1 SRD5A1 SREBF1 SRF SRPK2 SRRM1 SRRM2 SRSF3 SRSF7 SS18L2 SSB SSPN SSR1 SSR2 SSR4 SSRP1 ST13 ST18 ST3GAL1 ST8SIA3 ST8SIA4 STAM STAMBP STARD3 STARD7 STAT2 STEEP1 STK17A STK24 STK26 STK3 STK39 STMN2 STMN3 STOML2 STON1 STRN4 STUB1 STX10 STX11 STX16 STX2 STX4 STXBP1 STYK1 STYXL1 SUCLG2 SUGCT SULT1E1 SUOX SUPT16H SUPT4H1 SUSD4 SUZ12 SYF2 SYNDIG1 SYP SYPL1 SYT13 SZT2 TACC3 TADA3 TAF10 TAF13 TAF1A TAF1B TAF4 TAF5 TAF6L TAGLN2 TAGLN3 TAPBP TARDBP TARS1 TAS2R16 TASL TATDN2 TAX1BP3 TBC1D16 TBC1D4 TBCA TBK1 TBL1X TBP TBR1 TCAF1 TCERG1 TCF15 TCF3 TCN1 TCTN1 TCTN3 TDG TDP1 TDP2 TEAD3 TENM4 TENT4A TERF1 TESC TESK1 TEX264 TFF3 TFG TFPT TGFA TGOLN2 THADA THBD THBS2 THG1L THOC1 THOC2 THOC7 THOP1 THTPA TIMELESS TIMM10 TIMM13 TIMM17A TIMM8A TIMM8B TIMM9 TIPIN TJP2 TKFC TKT TLE1 TM4SF5 TM7SF2 TMBIM1 TMCO1 TMED1 TMED10 TMED2 TMED3 TMED5 TMEM109 TMEM11 TMEM144 TMEM160 TMEM164 TMEM168 TMEM208 TMEM231 TMEM243 TMEM33 TMEM35A TMEM39B TMEM40 TMEM50A TMEM53 TMEM8B TMEM97 TMT1A TMX1 TMX4 TNFAIP6 TNFAIP8 TNFRSF21 TNFSF15 TNIP1 TOB1 TOMM20 TOMM22 TOMM34 TOP2B TOR1A TP63 TP73 TPI1 TPM1 TPO TPPP TPRKB TPX2 TRABD TRAF3 TRAM1 TRAPPC3 TRAPPC8 TREX2 TRHDE TRIAP1 TRIB3 TRIM13 TRIM15 TRIM24 TRIM25 TRIM28 TRIM46 TRIM62 TRIM66 TRIP12 TRIP13 TRMT1L TRMT2A TRMT61B TRNAU1AP TRPM1 TRPM4 TSC2 TSG101 TSHZ2 TSLIG3A TSNAX TSPAN13 TSPAN14 TSPAN15 TSPAN31 TSPAN6 TSR1 TSR3 TTC12 TTC23 TTC27 TTC28 TTC33 TTC39A TTF2 TTLL1 TTLL7 TUBB3 TUBD1 TULP4 TWF2 TXLNA TXLNG TXN TXN2 TXNDC9 TXNL4A TXNRD1 TYK2 TYMP TYMS U2AF2 UBA2 UBA52 UBE2A UBE2C UBE2D2 UBE2Q1 UBE2S UBE2Z UBE3C UBE4A UBL4A UBXN4 UCK2 UEVLD UGDH UGP2 ULK1 UNC119B UNC93B1 UPK1A UQCR10 UQCRB UQCRC1 UQCRFS1 UQCRH UQCRQ UROS USO1 USP14 USP18 USP27X USP34 USP4 USP7 UTP20 UTP3 UVRAG UXS1 VAC14 VAMP1 VAMP3 VAPA VAPB VBP1 VCPIP1 VDAC1 VDAC3 VEGFA VGLL4 VIM VIPR1 VOPP1 VPS13B VPS33A VPS37B VPS37C VPS4A VPS4B VPS52 VRK1 VTI1B VWA1 VWF WAPL WASHC3 WDR1 WDR18 WDR19 WDR43 WDR70 WDR74 WDR76 WDR77 WDTC1 WFDC2 WHRN WIPF2 WLS WNT6 WNT7A WRAP53 WRN WSB2 WWTR1 XBP1 XCL1 XPA XPNPEP3 XPO4 XRCC5 XYLT2 YARS1 YBX1 YIPF3 YJU2B YKT6 YOD1 YRDC YTHDF2 YY1 YY1AP1 ZBP1 ZBTB11 ZBTB17 ZBTB18 ZBTB3 ZBTB39 ZBTB44 ZC3H11A ZC3H13 ZC3H7B ZC4H2 ZCCHC24 ZDHHC6 ZDHHC7 ZFHX2 ZFP36L1 ZFP64 ZFR2 ZFYVE26 ZIC1 ZKSCAN7 ZMAT5 ZMIZ2 ZMYM2 ZNF112 ZNF117 ZNF133 ZNF134 ZNF154 ZNF174 ZNF180 ZNF195 ZNF197 ZNF202 ZNF211 ZNF215 ZNF22 ZNF222 ZNF224 ZNF235 ZNF24 ZNF250 ZNF277 ZNF280D ZNF292 ZNF3 ZNF334 ZNF335 ZNF33B ZNF34 ZNF343 ZNF395 ZNF423 ZNF428 ZNF44 ZNF440 ZNF446 ZNF550 ZNF551 ZNF552 ZNF557 ZNF562 ZNF606 ZNF609 ZNF638 ZNF667 ZNF671 ZNF710 ZNF75D ZNF76 ZNF771 ZNF79 ZNF804A ZNF821 ZNHIT3 ZSCAN5A ZWILCH ZYX
